Paper: PMC9241257
Source: Rummagene, which extracts columns of genes from supplementary tables. Genes are given as human symbols even where the study used another organism, and not in the table's order.

Column: 13287_2022_2970_MOESM2_ESM.xlsx-mRNA-Unnamed_0
Caption: heatmap (Fig. 3a–c). Details of the differential expression analyses are provided in Additional file **2**  Additional file 2. Details of differentially expressed mRNAs, known lncRNAs and novel lncRNAs under hypoxia compared with normoxia
Genes (1618): WDR12 GPNMB ADA VGLL3 GBP2 IRF6 ASPDH HMOX1 CNTNAP3B SEMA7A AMDHD1 CLIC6 GAS6 TSPAN9 MSS51 SLAMF9 MOCOS XPOT CHRNE IL1RAPL1 DNM3 STEAP3 WARS1 HEYL RIBC2 SP5 CA9 IFI44L MACROD2 HSPA9 ATP1B2 CD22 MYO3B GRIN2A PCOLCE2 SLC25A42 SPAG5 NRIP1 NTN3 ISM2 CREG2 GNPDA1 NUPR1 BTBD18 ATAD5 HHIP PLEKHF1 KCNC3 DES HSPA12A KCTD16 NTRK3 XKR9 ALDOC GLI1 CENPE WNT10B ART3 TEKT2 ESCO2 PDIA3 STAB1 RARRES2 ENO2 RIC3 CCNB2 VIM E2F1 NPAS4 HSP90B1 NXNL2 KIF26A EVI2A C21orf58 CARD11 FDFT1 TM4SF18 MELTF MFAP3L PGD SGO1 OMG UNC13A NRXN2 PPP4R4 PDIA4 PCDH20 TNFRSF10D LAMA4 TGM2 NKAIN2 PLA2G4C NPR3 LAMP5 MAP4K1 KCNT2 IGSF10 SPAG4 AKR1B10 GDAP1 SLC35F6 ADAMTS10 FAM13A ZNF488 ADSS1 PRRG4 EPHX1 PRSS3 ITGA7 CPA4 HERPUD1 NEIL3 GDPD3 MID1IP1 PFKFB2 FUT3 EFNA1 FLT1 COL5A3 DCDC1 TENT5C PLOD1 ATAD3C THBS4 HSPA2 CLSPN CARHSP1 RND2 TXNRD1 MATN4 IL11 HMGCR CDK2AP2 ARHGAP11A BMPER KCNS1 CYP46A1 FOXRED2 SIPA1L2 PHF21B TSPAN2 ALDH5A1 KCNAB3 PYGM HRH1 DHFR ZBED2 RNF122 AMIGO2 MASP1 ROR1 YY2 RCBTB1 KCTD4 TTC39A SRMS RRAGD ZNF442 TCF7 WDR54 PCDH12 TOX KLF4 CDKL2 BAIAP3 CTSK SGK2 OSR1 PRELP CALR MYCBP GOLGA6L9 MAP1LC3B NXPE2 KLF15 PAMR1 EML5 ADAMTS18 FAM153A ULBP1 NRROS MRAP STRC TFR2 ARHGEF19 CPE PLAC8 TVP23A IRF9 LRRTM2 CPNE4 P4HA1 KCNQ5 GSTM2 PKMYT1 TRIP13 ITGB4 ARHGAP28 LMOD1 RASEF IL31RA C18orf54 NCAPH KCNH3 PRELID2 CACNA1I PAM NOG ZWINT YPEL3 PLD6 CHEK1 SRPRB TCN2 CACNG4 DEPDC1 TNC TMEM144 MAB21L1 SPSB2 RAD54L CCL28 H2BC5 YPEL4 PRSS53 CBLN2 CEBPG DNAJC12 LRRN4 SPC24 STAT4 CCNE2 HAPLN3 PHGDH RASL12 THSD7A FGL2 RIMS3 CLCN5 BMP3 TLCD4 PIR GLRX2 ZNF763 RPP40 FOXQ1 COXFA4L2 BOP1 DCLRE1B PRR11 DLG4 ARRDC3 C2orf72 SYCE1L BRSK2 XYLB ZNF726 PIANP PLEKHG5 NR0B1 C1QTNF7 ANKFN1 DAB1 ANGPTL6 ME1 HECW2 SEC11C PAPPA2 ABCA13 PLAT AQP1 SKA3 SLC8A3 PIPOX GP1BA TSPAN13 TICRR PLCG2 NYAP1 ASPNAT USP2 ITPKA NCR3LG1 DOK5 GPI TMEM107 IFIT2 PLXNA2 GAP43 BLM KIF14 AFF2 ZNF395 HJURP IL17RE SLC43A2 SOCS1 DCLK2 BUB1 TLR1 CDK1 SOSTDC1 ECM2 ADM TNNT1 ESM1 RAD51AP1 ALDH8A1 SFMBT2 APOD SHISA9 MSLN CNTNAP3 KDM4B DBNDD1 TMCC3 CNN1 ERCC6L TSHZ3 FGF5 TRIB2 MEGF6 CYYR1 CHST2 MKI67 RIMS1 POLE MTSS1 MSC TRIB3 TMEM268 GINS1 NIBAN1 OXTR RASA4B SLCO4C1 F10 ACAN RAB33A DPYD IGFBP5 MYOZ3 CDK2 SPRYD4 DDN TARS1 CEP55 MLXIPL RCOR2 FTH1 SLC38A5 CP NARS1 IRAK1 ARLN MCOLN1 SPATA46 PPIL6 PPM1E DIRAS2 ELANE LRIG1 PLCD4 C22orf15 ZNF423 ARHGAP11B FRY RLBP1 SLC16A9 INHBB BAIAP2L2 RYR1 KCNH1 CHRDL2 AQP3 TNFRSF25 CARS1 MTHFD2 GARIN5B SLC20A1 RAB3B GDF15 PTGES3L ARHGEF37 HES1 TMEM91 KRT86 CPNE8 BEX2 CEMIP CHST11 SORCS1 GFOD1 CRABP2 MAGEB17 EPM2A PSMG1 TMEM50B CLGN CLCN4 TF NIBAN3 P2RY1 C1QTNF1 NUAK2 CD72 ACOT12 ACKR4 WNK4 GINS4 INHBE KISS1R SLC6A9 CNTN1 KEL MMP15 NOTCH3 ESR1 INSC TSPAN18 PSAT1 C15orf62 ELOVL2 CSRP2 SLC35B1 BEND5 SHOX2 SLC2A1 NDRG1 CDCA5 SHANK1 TAS2R4 SLC16A3 LRRC39 AEBP1 EDNRB PDK4 GPX3 RIPOR2 CPZ COX6B2 GIPR SLC37A1 LDLRAD2 MYRIP M6PR RORA SGO2 AARS1 DEGS2 MTMR8 FOXE3 TP53I11 IKZF2 GARIN1B CYFIP2 EEF1E1 NEGR1 SLC44A5 SNCB LRRC2 ITGA11 UCHL1 DOCK2 PLIN1 SLC38A1 CHAC1 WASHC2A MYO1D PRODH VSIG1 SYTL4 CKAP2L SERPINB7 MYO3A TCAP ORC1 DEPDC1B MALRD1 LGALS9 ANO7 AK4 ELN HSPA5 SLC25A35 OXER1 FOLR3 CSGALNACT1 FOXD1 KIF2C SAMD15 MPP2 SLC45A2 CDH12 DYNLT5 ASXL3 VWA8 ANKRD30B PDE6G HCFC1R1 CD274 SLC8A1 CRELD2 TAFA3 DLK2 JAK3 WNT2 MILR1 MEIOB LAMP3 HSPA6 CLDN9 ADAMTS9 PLOD2 DCN CTNND2 RIMS4 NCAPG2 LMNB1 GIPC3 FBLN7 CIP2A TM4SF20 LOX C1QL4 CNTNAP5 MMP13 SPAG1 PBK CTNNAL1 TUBE1 ANKRD33 ATP6V1H KCNIP2 IFITM1 FAM81A CA11 GAS1 FCRLA SLAMF8 FAM171A2 AGTR1 CASP1 MNMIP1 CARD16 PEAK3 CCN4 CFTR TMEM255A REC8 CDK18 CMYA5 ITGA2 ACVR1C FASN PLEKHG4B SLFN13 MAD2L1 DNAAF8 DHCR7 GLIPR1 XRCC2 F3 SLC1A5 DERL3 DSN1 HSPB7 SVEP1 RAD51 PSMC3IP ANO5 TRPV3 C1orf87 COL5A1 RIMKLA SLC25A33 TRIOBP B3GALT2 RAB20 MGAM SLC16A14 PDC MARCKSL1 DUSP1 NYNRIN SLC1A4 GLB1L3 S100A10 MAF GSTM5 MIF4GD NEK10 KIF11 ALDH1L2 LYSET MROH7 PIEZO2 DCT CDC45 TNFRSF18 SYPL2 CADPS2 KIF20A COL21A1 TNFRSF11B FNDC11 C6orf132 DOK6 CYP2J2 PDE11A JAKMIP2 IL7R ESPL1 NETO1 MINAR2 LAPTM5 B4GALNT4 SLC8A2 IGSF9 GFRA2 APCDD1L SLC1A2 CIT RARRES1 CCDC68 RENBP PDZRN3 MISP HTR2B CST6 STOX2 FGFBP3 PPP1R13L PLGLB2 FMO1 ELOVL5 ICAM5 MUC1 COL8A1 CLDN4 SLC27A4 KRT19 UBE2C ALG3 EMID1 GGN LONRF3 PIWIL2 EDEM1 VAV3 BOC NPY4R PCLAF ZNF367 OXT PRIM1 GPR88 STIL SLC26A4 ABCC9 S100A4 MT3 ATP8B3 SYP CDHR5 HLX SIDT1 DLL4 HMBS CAV3 ZNF732 PRRT2 DDIAS PRDM1 TMTC2 SLC47A1 CENPA EPHA7 AMH WSB1 ATP2A1 ARFGEF3 NXPH3 RASL11A MTMR11 DOC2A CDT1 HKDC1 ACP3 ZNF703 TBC1D8 COL1A1 H2AC25 CCPG1 DNAJC10 S100A3 SPX UBL3 PRSS35 LBH ATG16L2 BCL2 HSPH1 NEB TCEA1 GRIN1 TRPC5 CDKN2C GAS7 SYNE2 LRRC66 PTGS2 NUF2 PDE3B SAXO4 CDHR1 RAB3IL1 SYNGR3 RFC3 COLEC10 SMYD3 KLHDC7B ASPN GCK SHC4 MXD1 TPD52 TKT ESR2 ARMC9 ACAD11 CUBN ALDH2 WDR76 ST8SIA4 POLN CCBE1 NOX4 SOST C1QTNF3 APLN CCDC69 PFKFB4 AZU1 RACGAP1 TRIM74 CENPK CARMIL3 RSPO2 RTL5 PDE1A PGBD4 COL12A1 FABP3 BMP8B IL21R SERPINF2 CENPW TMEM132D C3AR1 RPP25 SLC25A21 CDCA2 MMRN2 ARMH4 LACTB2 KIAA1958 CSPG5 CHRM4 ACYP1 TCAF2 SLC1A7 SNCAIP EPAS1 VMO1 RAPGEF4 AIRE ASF1B MND1 TROAP FICD FSTL1 FNDC5 FAM131B SLC7A5 SLC3A2 DNAI3 FANK1 CFAP263 ERMN SHISA3 TMEM139 WFDC3 PAK1IP1 P3H2 FANCB CCNP GOLGA8A PLEKHA2 EGR3 ERN1 APOL4 HR FAIM2 SLC46A3 SSC5D SLC22A15 RAC2 LIPG FOXM1 PRRG3 SACK1D AEN RSPH1 CEP128 SDC1 MCM4 TM4SF1 ARHGAP9 DNAJB9 CKM IARS1 H1-2 NTSR1 SLC16A12 NIM1K KRT80 RAB42 EME1 PIP4K2A IDH1 TSLP COL10A1 EFNA3 CRISPLD2 OSCAR TMEM47 MFSD2B KCNG1 KNTC1 CAMK1G DBF4B LGR5 ARHGAP45 SCN1A MMP28 GTSE1 HELLS FCHO1 NPTXR OLFML1 PIMREG PKP1 GHITM SHMT2 PLEK2 ARHGEF2 ARK2C TACR1 AMDHD2 PSPH GALNT3 PRR18 GINS2 PDZD4 KRTAP1-5 DMC1 SPNS2 IDH2 SLC16A6 LY6K CYP2W1 RDH5 BARD1 SESN2 REPS2 PCDHAC2 ATF7IP2 YARS1 BAALC CDH15 TACSTD2 LMTK3 CCDC116 RGMB ITGA6 DYNLT2B SLC16A13 SOX15 AKNA ERICH2 KCNF1 FOXC2 ASAH1 SCD FHIP1A UCHL3 CDC20 KISS1 DNAH3 SYNPO2 MAGT1 PTGS1 SYTL5 PGK1 NRGN ZP1 GPR132 PFKL TAGLN3 DIAPH3 TENT5A ANGPT1 RAB39B CDKL4 MRPS6 SMC2 TM9SF1 ADAM28 GJC2 SLC31A1 PNPLA5 KYNU CCDC80 HK2 AVPI1 MRPS24 PRSS16 ANK2 FBXO43 ANLN ANGPTL4 GLYATL2 TESMIN PAGR1 TIMP3 NMNAT2 FZD5 CLDN1 PDZRN4 ITGB3BP SLC16A8 GREM1 FOXI1 TNFSF15 GRB10 ETV7 HYOU1 KIF26B LIPC HMGCS1 MCOLN2 KCTD15 PLP1 KCTD19 PINLYP EIF4EBP1 LARP6 PLCB1 SMTN NPC1L1 ODC1 TARS3 PACC1 CFAP299 DOCK8 CKB LAMA3 ESRRG MYPN CFAP96 ENPP2 TUBB2B HS6ST2 FN3KRP CARNS1 DMKN BEGAIN PRSS12 KIF15 KNL1 ARHGAP33 FGF11 CDCP1 WFDC13 CLEC18A KIF20B KBTBD11 ADAMTS6 COA7 ACKR3 PDE8B KIAA1549L CDRT15 MYO15B NALCN LURAP1L GYS1 MXI1 EGLN3 COL25A1 MYOM2 NTNG1 CLDN7 OSTM1 JAM2 TEK MSMO1 FANCD2 PVRIG PRAM1 SEMA4A NUSAP1 CYP2C8 LHCGR E2F8 BBC3 BDKRB2 EPGN SRFBP1 TGFBI TSEN15 OSGIN1 NMUR1 PPAN CPXM1 CARD14 GPR146 APCDD1 DDIT3 INMT SLC38A7 ERICH3 KCNJ2 PPFIA4 TBC1D3F MEIG1 RTN4R FLRT3 WDR62 CRYM CAMKMT SNX22 ICOSLG SPINT2 ALDH1L1 FAM181B RASIP1 SPAG17 ATP6V0A2 NEURL1B CENPI COL15A1 CCDC81 MEST PPARGC1B COL7A1 PFKP SAMD12 IQCN CACNA2D2 ELL2 PLAGL1 CYP4V2 CMKLR2 FAM149A PRSS21 PEPD VENTX KIF6 C3 TBC1D10C UQCC2 LMNTD2 DCC DRD2 MAST1 AURKA GUCA1A RNASEH2A ATP6V0D2 MTUS1 MAB21L3 SLC7A9 POFUT4 MAP3K7CL HERC5 THBS2 MANF FRRS1L ABCG1 CA14 SLC7A11 CLEC3B CRIP1 SLC48A1 IGFBP3 VAMP7 FGF1 PRR5L OXCT1 ZNF185 DKK1 AQP11 NXPH4 COL4A1 LDHA SPEF2 TTK ANK1 RAP1GAP2 CLIC3 PLIN4 PPL ATF4 NEBL SQSTM1 FAM162A FRAT1 CDKN2B TENM2 GMFG NSMAF DRC5 OAF TACC2 SLC22A14 SLC6A16 IFRD1 ENO1 CYP26B1 PCYT2 PPP1R3G RRS1 TMEM44 HSD17B14 SSX2IP PSG5 DRC11 PCDHAC1 GLIS2 CCNB1 NDNF PLCXD3 JUP GLYATL1 AQP9 LRRC25 STARD13 PDE4C LCN12 PCDHA13 PTN GALNT5 NRN1 IGF2R SV2A IL20RB CYSTM1 IL34 PLAU TCF19 NUDT14 FIBCD1 UNC5CL PLCH2 ATRNL1 ERO1A PCK2 SAP30 RECK ATP1A2 CAPN3 PLPPR3 RASSF7 MCM10 TOP2A GABRB1 NNAT LRRC17 H2AC18 SHCBP1 CDC25C PGAM1 HSD17B6 ST6GALNAC5 ATG9B LOXL3 EXO1 JUN SPATA4 SDF2L1 LEPR ABI3 AURKB SPP1 KCNJ6 KIF18B GAL3ST1 CDKN2D NCAM2 TMEM74B ASTN2 PGF SLC24A5 MEX3A LONP1 ADAMTS4 ADAM12 UBQLNL CSRNP1 UCN2 MCM5 VWA1 BIRC5 AMPH TAC1 CNTN3 TRIML2 XBP1 CYTH4 IGFALS RIPOR3 OR2C1 GRIA1 GAD2 RUMY2 KLHL33 GPC3 NDC80 NR4A3 CA12 HSD17B12 TMEM45A TMPRSS5 NPL SLC49A4 AAMDC FAM131C SERPING1 DIO1 KCNAB1 DOCK3 CABP1 FGF17 MN1 NR5A2 SLFN5 KRT32 NQO1 MYBL2 SEMA4B ARC COL9A2 PCSK9 VPS37D MAP1LC3B2 BICDL2 TNFAIP6 MAFG ADAM23 TEKT3 TMEM158 KRTAP1-3 INSYN2B CALHM6 SAPCD2 GPR155 PARD6A TOR3A TMEM38B NREP FSCN2 ASB5 MCHR1 CYTL1 TCTN2 PTPRF ACADL EPRS1 ARL17A RTKN2 CENPM PARM1 COL3A1 TRIM55 SLC24A3 ENPP3 DNAJC3 DHRS3 PALM2AKAP2 POU5F1 SLITRK6 GNRH1 HASPIN NRCAM TSPOAP1 BNIP3 RHOJ GBA1 CDKN3 EXOSC6 AGT BLTP3A DENND2A UPK3B DDIT4L FPR3 TMEM237 AIFM1 MAP7D2 RPS6KL1 LOXL2 CASKIN1 STXBP6 CENPF TSPAN33 CDCA7L FIBIN ADAM11 FADS1 TP53 FGD3 PLEKHN1 SYNPO2L KIF23 PCLO SLC2A6 HAS2 MGAT3 ST8SIA2 EEF1A2 PLPPR4 HSPBAP1 BRME1 TAGLN MYBL1 COLGALT2 VKORC1 WNT7B ITGA9 LRATD2 SEC14L5 TNFRSF13C NPC1 CXCL6 KLLN SBSPON BTG2 PPP1R1C RNFT2 FSBP ALPK3 DLGAP5 TNNI3K GPRC5C CMTM1 CCDC178 CCNA2 HROB BRIP1 RRM2 ADM2 CCDC150 MYO7A KIF18A MGLL LGI4 RTL9 MTBP PRC1 TACC3 ACADVL ANKRD13A NDUFAF8 BCL7A TIGAR SLA PLLP CTSH L1CAM NOPCHAP1 RHBDD3 CATSPERG APOBR LRP8 PIERCE1 CCDC110 COL4A2 FMO5 C7 ATCAY TBXA2R DGCR6 RGS2 CNTFR PFDN6 CHTF18 CPLX1 HGFAC MX1 RUMY3 PDK1 LOXL1 CANX FXYD6 SLCO5A1 ADAMTS1 SOCS3 SPIRE1 UNC5B MAMLD1 DNAJB11 NCAPG NEK2 STC1 TXNIP SEL1L3 ATOH8 TCIM SLC6A1 MSTO1 ATP2B3 MPP7 TDP1 TMC4 PIP RNF125 CXCL14 GABRE TK1 SKA1 POLE2 MPP4 CADPS ITGA10 PTH1R CDC25A YPEL1 CENPH ZGRF1 HSD11B2 KIF4A PLK5 DIO2 CBS ALDH1A3 RECQL4 PGAM5 SEMA6C WFDC10B ITGA2B GSDMB CDCA8 KCNK2 KLF17 ACTG2 DPYSL4 MYO15A CXCL12 FRZB SCRG1 FSCN3 NPM3 SEPHS2 SCN5A PTK6 PTPN20 PDK3 MINAR1 PYGB MGAT4A PENK NARF CLEC11A GAPDH MKNK2 FANCI SNAP25 ENPP6 E2F2 SORBS2 RASD1 RRP9 AIMP2 SQLE LRATD1 XDH HMMR DTL SLCO4A1 TNIP3 STAC3 TPX2 GNA14 CILP IDI1 C1QTNF4 NEU1 CD4 COL13A1 ELOVL6 GTPBP2 SEL1L KIRREL3 PRTN3 UCN GOT1 CHRM2 EPHB6 FAM111B GRIA4 MVD SPC25 SLC7A8 CLCN7 SMIM1 EGLN1 SNAPC5 PFKFB3 POLQ WNT16 TRAIP ZSWIM5 ZNF93 ADCK1 GSR FOSL2 RFX3 FBLL1 TMPRSS6 KRT34 ABCB1 GRPR PPEF1 CTSD LEP PLA2G10 SHF TLR3 CLDN3 MGP NUP210 SCN11A SYT14 GALNTL6 IQGAP3 KDM3A MDGA1 ABI3BP ASNS ODAD1 ITGB8 GSN PRXL2A SDCBP2 HILPDA PDGFA PLA2G3 CDCA3 TPI1 ATP1A3 ADGRL3 DYSF B4GALNT2 TMEM178A SERPINA5 BCL11A ARHGAP24 SYTL2 PROX1 KIAA0319 SHANK2 CLCNKA MAPK13 TALDO1 COL5A2 PCDH1 TOX2 MPV17L ATAD2 SH3BGR ALDOA EVI2B SH2D5 TRIM73 CFAP410 GNG4 CENPU SKOR1 BUB1B PLXNB3 ENPEP ARHGAP26 TRABD2A GALNT16 SLC46A2 PKDREJ CCDC102B MACIR INSYN2A PTTG1 TOP1 SDC4 PTGER4 PARPBP RELL2 PLK4 ALPL GRIK2 SDSL CRACD GPM6A THSD1 CCR1 DCAF4L1 PLK1 ASPM

Column: 13287_2022_2970_MOESM3_ESM.xlsx-target-Target
Caption: HRL-SC was associated with hypoxia conditions (Fig. 5b). In addition, pathway analysis indicated that PI**3**  Additional file 3. Details of target genes of HRL-SC
Genes (585): IL20RB GPR146 LGALS9 TMPRSS6 PLAU ELN CHAC1 ESRRG PIEZO2 KISS1R LRRTM2 PRELID2 PRRT2 LY6K ATG16L2 PLCD4 CYP46A1 ARK2C SHF DYNLT2B SGK2 PTGES3L-AARSD1 WNT7B GRB10 TRPV3 MAD2L1 STRC TCEA1 TMC4 IL31RA DRD2 C21orf58 C3 PRDM1 TVP23A ENPP3 RPS6KL1 ANK1 UCHL1 SLC16A8 NREP MGLL ANGPT1 SEMA4A LOXL2 ENO1 CBLN2 WNT2 IDH2 DCLRE1B COL21A1 DIO2 ISM2 CDK18 OXTR PLEKHN1 MX1 ARHGEF37 HERPUD1 ARLN TUBE1 NR5A2 TSPAN18 HSD11B2 DENND2A MCM4 CD22 CYSTM1 DOCK8 NUDT14 GARIN5B SYTL2 FCHO1 MMRN2 ITGB4 GFRA2 MFAP3L VIM SERPINA5 BLM NSMAF SCN1A ALDH1L1 GALNT3 SORCS1 ALPL GPR132 SLC37A1 COL25A1 CENPK FHIP1A CCDC116 PTK6 REC8 SEMA4B RAD51 RFC3 MTHFD2 CAV3 TOR3A WNT10B SLC16A12 SCN5A SH3BGR PGD DIO1 ALDH2 GNPDA1 PLCH2 MPP4 SPINT2 DOCK2 GYS1 TMPRSS5 VKORC1 CCBE1 GUCA1A FANCD2 CD4 SNAPC5 SYCE1L SLC43A2 SYNPO2L CLDN7 CYFIP2 HECW2 TRIOBP GMFG B4GALNT4 AURKB DMKN ASAH1 COL8A1 CENPW L1CAM CHTF18 HYOU1 PENK CARHSP1 NETO1 NOTCH3 PPAN GPM6A CDHR1 PFKL FADS1 LOX CDK2AP2 PPP1R13L ENPP6 PRSS21 PPP4R4 NXPH4 GSN SLC38A5 GRIK2 XPOT DBNDD1 SLC6A16 PLLP MTUS1 FTH1 OLFML1 GGN STOX2 FN3KRP CDC45 FAM149A CXCL14 SLC7A11 ARHGEF2 IL11 HCFC1R1 HSPA12A GIPR HSD17B12 TMEM178A TM4SF1 BMPER VAMP7 SNCAIP NOX4 SPSB2 SDSL FAM153A SLC7A8 CLCN5 SHMT2 HMGCR PLEKHF1 MCM5 UBE2C TMEM107 MXI1 VAV3 MYO15B CDKL4 MDGA1 CENPM CKLF-CMTM1 TOX CANX CMKLR2 PRRG3 DLGAP5 MTBP JUP TACC2 TXNRD1 ANLN ICAM5 TMTC2 DEGS2 ASNS CDKN2B PTGS1 CCDC110 CFTR FBXO43 NTRK3 C18orf54 LAMA4 MGAT4A APOD MT3 SYP POU5F1 LRRC17 IGFBP3 HSPA9 SQSTM1 DIRAS2 TNNT1 CNTN1 VWA1 FAM131B CPNE8 MGP ATF7IP2 GPI TEKT2 DOC2A SLC3A2 ITGA2 PCDH12 RECQL4 GALNTL6 MAP3K7CL CCDC69 CDHR5 IL34 NNAT CA14 CCPG1 BOP1 GRIN2A MILR1 ASTN2 CFAP96 XKR9 SEL1L3 MPP2 MUC1 GREM1 HELLS ASPDH APCDD1 SPAG5 FGF11 ABCB1 ODAD1 LCN12 PLP1 HRH1 PCDH1 KCNAB3 IDH1 EDEM1 CENPI ESPL1 FAM81A DCN SPEF2 DEPDC1B COXFA4L2 RNFT2 PSPH HSD17B6 TMEM91 EGLN1 SKA3 EPM2A XYLB ARL17A DCC CXCL12 BCL11A PHF21B ACADVL SYNE2 TALDO1 KCNG1 PLIN1 LONP1 COX6B2 TSEN15 ALG3 PDK1 ANGPTL4 COL10A1 KEL HSP90B1 CHST11 COL3A1 KCNC3 SAXO4 KRT19 PSMG1 MMP13 CATSPERG RIC3 RFX3 NEIL3 FDFT1 TNFRSF25 SLC1A2 RAC2 PIANP EGR3 BUB1 EMID1 GPRC5C AEBP1 ASXL3 SLA SYT14 RAD54L PRC1 GLYATL1 FUT3 ITGA7 PFKFB2 FCRLA ERMN TROAP CSGALNACT1 GLI1 PRSS16 MAP1LC3B ZNF763 ESR1 RLBP1 CALR IKZF2 MGAT3 RNASEH2A CKB MRPS24 ARHGAP33 AMDHD1 SDC1 ASF1B SLC16A14 AAMDC VGLL3 PKMYT1 MIF4GD TSPAN9 MAP4K1 NRIP1 IRF9 PEPD TMEM44 ADM NEK2 KLF4 GPX3 MPV17L BIRC5 CFAP263 PPIL6 BOC TRIB3 PLK1 GINS2 SLC1A5 LBH SSX2IP SLC48A1 PFKFB4 CNN1 COL13A1 CARD14 BBC3 CRABP2 CPA4 PLCG2 PLA2G4C PRIM1 COL4A1 PLAGL1 APCDD1L CAPN3 SSC5D PCLO POLE PDIA3 PDE11A ATP6V1H PCYT2 PSMC3IP YPEL3 TCTN2 CPZ RSPO2 HMMR BTBD18 NRGN TP53I11 ZNF395 BRME1 PRR5L TPI1 GDF15 M6PR ACTG2 ADCK1 DLG4 COL4A2 PIERCE1 PLXNB3 SYNGR3 ATAD2 FSTL1 FICD MACROD2 AIMP2 TOP2A CPLX1 OXT ACKR4 NXNL2 CAMKMT SLC35F6 STAT4 SERPING1 SLC7A9 RACGAP1 PTGES3L TBXA2R SLC16A3 TP53 LMTK3 TSHZ3 ESR2 SLC47A1 MVD MN1 RRM2 FOXM1 MFSD2B ADA SPATA4 PLA2G10 ATRNL1 BARD1 YPEL4 FOLR3 ALDH1A3 FRRS1L DGCR6 MYOZ3 CENPA APOL4 STAB1 GDPD3 LDHA NUPR1 ERN1 COL9A2 DNAJC12 VMO1 PLCB1 SLFN13 MYO7A CTNND2 H2AC18 CLEC18A CCNB1 PDE4C ANK2 SOCS3 PFKFB3 EEF1E1 PLEK2 SLC35B1 TPD52 TCAP HMBS SMTN ATP6V0D2 KCTD15 NARF KCTD19 DEPDC1 ALDH8A1 RORA LARP6 PRR11 NUSAP1 TMEM144 C6orf132 TDP1 NKAIN2 ACYP1 RASSF7 NDC80 MYO15A SPC24 LIPG IFRD1 PFDN6 ADAMTS9 ASB5 GAL3ST1 MSTO1 CRYM SMIM1 ATP8B3 ZWINT CRISPLD2 PHGDH ESM1 CDK2 FGF1 RENBP AIFM1 NOPCHAP1 CDCA5 PCK2 HSPB7 PAM TLR1 TM4SF20 RDH5 CMTM1 EXO1 NDRG1 SORBS2 MKNK2 ARHGAP26 CDKL2 PDGFA RIMKLA PRR18 TNC CEP128 YPEL1 TFR2 FOXRED2 RHBDD3 EPHB6 CTSH FASN BUB1B IGFALS HJURP TCF7 MNMIP1 LAMA3 NPC1 BAALC TMEM38B ZNF726 ATP2A1 CD72 SLC2A1 CHRDL2 PLEKHA2 ZP1 MASP1 MYCBP LRP8 SLC38A7 CHEK1
